Paper: PMC9115587
Gene lists read by software from the paper's tables and supplementary files (Rummagene). Names were converted to human gene symbols, whatever the organism studied; row order is not kept.

Column: JCB_202106078_TableS2.xlsx-Annotation-MyList; JCB_202106078_TableS2.xlsx-Annotation-Gene_Symbol
Caption: list of proteins interacting with DPYSL2. Then, we submitted this list to Metascape analysis (**Table S2**)  shows a Metascape analysis of proteins binding to DPYSL2  Click here for additional data file
Genes (439): ABCG1 ABHD14B ACOT4 ACTRT3 ADAMTS12 ADAMTSL4 ADAP2 ADCY3 ADD2 ADGRE1 AGMAT AIF1L AKAP7 AKR1B1 ALDH3B1 ALDH5A1 ALOX5 ALS2CL ANKRD33B ANKRD6 ANXA8L1 AP2M1 APBB1 APBB1IP APOC1 ARHGEF10L ARHGEF35 ARHGEF5 ARL10 ARMC12 ARMH4 ARNT2 ARRB2 ARSL ASAP1 ASAP3 ASRGL1 ASS1 ATAT1 ATP6V0A4 ATP9B B3GLCT B4GALNT4 BCHE BCL2L11 BMP8B BPHL C1QTNF1 C1orf226 C3 C5orf63 C6orf132 CA9 CABLES1 CADM4 CALHM3 CAMK1 CAPG CAPN11 CATSPERT CCDC120 CCDC190 CCDC3 CCDC74A CCDC8 CCL2 CCNA1 CD83 CD99 CDK16 CDKN2A CELF4 CEMIP CEP19 CFAP45 CFLAR CHST3 CHST7 CITED4 CLIC3 CLIC5 CLIC6 CLPSL2 CNGA1 COL4A1 COL9A2 COMT COPZ2 CORO2A CPNE2 CSF2RA CST6 CST7 CTDSPL CTSV CTSW CXCR4 CYB5R2 CYP26B1 CYSRT1 DAB2IP DCLK1 DIAPH3 DIP2C DIPK1B DIXDC1 DLK2 DMBT1 DMD DMTN DNPH1 DOCK2 DOCK3 DPYSL2 DTNB EBF4 EBI3 ECHDC3 ECM1 EDN1 EDN2 EDNRB EEPD1 EFEMP1 EFEMP2 EFHD1 EFNB3 EHHADH EIF2S3 ENDOD1 EPB41L5 EPHB3 EPHX2 EPS8L1 ERCC6 ETNK2 ETS2 EVL F12 FADS3 FAM241B FAM50B FAM78B FBLIM1 FBLN7 FBXO17 FBXO41 FCMR FGFR4 FHL1 FLG FNDC10 FNDC4 FOLR1 FOS FOXF2 FOXO6 FPR1 FURIN GABBR1 GAL GALNT18 GDF5 GJB3 GLUL GNAO1 GPR146 GPR65 GPR87 GPRASP2 GPRIN1 GRAMD1B GRIK4 GRK6 GSTA4 GSTM1 GSTM3 GSTM4 GSTP1 GYG2 H1-2 H2AC12 H2AC14 HCN4 HDAC11 HECW1 HES1 HEYL HIC1 HLA-B HLA-F HLCS HSPA12A HSPA1A HTR1D HTRA3 IAH1 ICAM1 IDH2 IDI1 IFNAR2 IGFBP1 IGSF3 IGSF8 IL24 IL32 INSR IQGAP2 IQSEC1 JCAD JDP2 JPH1 KAZN KCNC4 KCTD14 KCTD4 KIF21B KISS1 KLF15 KRABD1 KYAT3 L1CAM LCN2 LIMCH1 LIMD2 LIMS2 LMTK3 LPL LRFN4 LRIG1 LRRC15 LRRC61 LRRC75B LSR LTB MAGEC2 MAGEF1 MAMDC2 MAN1C1 MARCHF4 MATN2 MATN3 MB MCIDAS MDGA1 MED14 MEST MGAT4A MGAT5B MIMS2 MLLT11 MMP9 MPZL2 MT1F MVB12B MX1 MX2 MYH10 MYL12A MYL12B MYLK MYRF NANOS1 NCK2 NDRG2 NEDD9 NELL2 NEO1 NEURL1B NFATC1 NFKBIE NGFR NIPAL2 NMB NNMT NPTXR NUAK1 NUAK2 NUP210 OLFML2A OPLAH OSGEPL1 P2RX6 PAK6 PAOX PARG PBX1 PCBP4 PCK2 PCSK1N PDE7B PDE9A PDGFB PDZK1IP1 PHGDH PHLDA3 PIR PLB1 PLCD1 PLEKHF1 PLTP PNMA8A POMGNT2 PPM1E PPM1M PPP2R2C PPP4R1 PRKCE PRKX PRLR PRSS16 PSD4 PSORS1C1 PSTPIP2 PTK2B PTPRM PUDP RAB15 RALBP1 RARRES2 RASD2 RASGRF1 RBPMS2 REEP2 RETREG1 RFLNB RFXAP RGS4 RHOD RIMS2 RIPK4 RIPOR3 RNMT RPIA RRAGD RTKN S100A4 S1PR2 SAC3D1 SACK1H SARDH SAYSD1 SCARA3 SCD SCG2 SCN5A SELENOM SELENON SEPTIN10 SEPTIN4 SERINC2 SERINC5 SFMBT1 SH2D5 SH3PXD2B SHANK3 SIM2 SIMC1 SIRT5 SLC1A4 SLC22A23 SLC2A6 SLC44A2 SLC66A3 SMC6 SMCHD1 SNTA1 SOX15 SPINK4 SPMIP4 SRGN SRRM3 STS SUMF1 SUN3 SUSD3 SYDE2 SYNGR1 TACSTD2 TAGLN TANC1 TBC1D12 TBC1D23 TCF7L1 TENT5B TFAP2E TFPI2 THOC1 TLN2 TMC5 TMEM217 TMEM37 TMTC1 TNFAIP2 TNFRSF1B TNFSF10 TNFSF12 TNFSF15 TNFSF9 TNIP3 TOGARAM2 TP53I11 TRAM2 TRIB2 TRIM24 TRIM29 TRNP1 TSPAN17 TSPAN2 TSPAN33 TSPOAP1 TSTD1 TUBB2A TUBB6 TYMS USP14 USP27X VASN VIPR1 VNN1 VXN WASF3 WASHC2C WNT10A WT1 WWC1 YPEL2 ZBED1 ZBTB7C ZDHHC1 ZKSCAN7 ZNF114 ZNF165 ZNF239 ZNF391 ZNF512 ZNF618 ZNF641 ZNF695

Column: JCB_202106078_TableS3.xlsx-STAT3_exlude-gene_name
Caption: Lo, 2014. From this list, only 48 genes were present in our CEL-Seq data (**Table S3**)  shows a list of STAT3 target genes and their expression in WT and DPYSL2-KO cells obtained from the CEL-Seq analysis  Click here for additional data file
Genes (48): AKT1 BATF BCL2 BCL2L1 BIRC5 CCND1 CDC25A CDKN1A FAS FOS FOXO1 FOXO3 FSCN1 HIF1A HSP90AA1 HSP90B1 HSPA4 ICAM1 IL23A IL23R IL6 IL6R ISYNA1 JUNB LCN2 MCL1 MMP1 MMP3 MMP9 MUC1 MYC PIK3CA PIK3R1 PIK3R3 PIM1 POU2F1 PTGS2 RHOU RORA SAA1 SOX2 STAT1 TGFB1 TIMP1 TNFRSF1B TP53 VIM ZEB1
